Paper: PMC13560305 (part 2 of 3)
Gene lists read by software from the paper's tables and supplementary files (Rummagene). Names were converted to human gene symbols, whatever the organism studied; row order is not kept.

Column: 11658_2026_986_MOESM5_ESM.xlsx-E_Cluster_2-gene
Genes (1282): SFI1, ERCC6L, ENHO, SSRP1, DGAT1, TRIM59, H2AC11, KIF18B, ZNF200, MID1, TMEM41A, SKA1, RDH13, SAP30, MIS18A, ZNF85, VIRMA, DDR1, CTDSPL, LSM8, C21orf58, HAUS8, UBB, SUPT16H, DESI2, NEIL3, ASF1B, BRPF1, MED21, HPRT1, RABL6, MLST8, NFATC2IP, SAAL1, NUMA1, NASP, CEP250, ERVW-1, FANCD2, ACYP1, H1-5, GUCD1, CYCS, MINDY4, CEP57L1, ERLIN1, WRAP53, C5orf58, APOO, CANT1, EZR, RAD54B, USP42, PIH1D1, NRF1, RCE1, CKAP2, HLTF, FAAP24, SPRTN, ST3GAL4, SMARCC2, FXN, CUTC, BUB3, TUBB, RBBP5, ZNF367, RFC2, NUDT1, ZNF594, TSEN34, KIAA0232, POMZP3, ADNP2, SENP1, NT5DC2, SUGP2, RAN, CDKN3, DMWD, TCF19, DARS2, CCNB1, HACL2, GAS2L3, MCM7, IDH3A, CHCHD2, TTC9C, FKTN, MARK2, SLC44A1, LPP, ESPL1, PPM1D, LIN54, ERI2, PAFAH1B3, POLE3, PKMYT1, EAPP, ORC1, HIRIP3, MTHFD1, RBBP8, HP1BP3, DUT, PTGES3, CEP20, ZDHHC12, PLAGL2, PHF13, CABIN1, POLR3GL, NCAPG2, SIVA1, ZNF595, PSMD1, CCDC61, CENPW, MAZ, ZFYVE9, MCUB, HAUS1, MCM10, MFSD11, PET117, TAF8, FAM216A, RTEL1, GPX1, FANCI, TRIP13, RNF4, S1PR3, ZNF718, CHRAC1, RNF168, EMC9, H2BC4, CBX5, RPSA2, DDX28, H2AZ1, CDC5L, SNRPC, CEP63, C9orf40, RAB5IF, ZNF577, ZNF75D, SHE, ALG6, KCNH1, LZTS1, ZW10, H1-2, PRRC2A, MSL1, NKAIN4, RETREG2, DDX23, DGKD, CCNB2, RBL2, CDCA5, KIAA0586, CALM3, MYBL2, L3MBTL2, PXMP2, ACTL6A, TK1, MCM4, HYLS1, DCAF15, COPRS, CLSPN, SAE1, KAT14, HNRNPUL1, DOT1L, SGO1, ANKLE2, NOM1, AEN, GTF3C2, TMEM14B, POLR2J3, TUBG1, ZGRF1, NCAPH, RECQL4, MSH2, TMEM230, BUD13, KATNA1, RCCD1, GKAP1, KIF2C, CCNE1, CSTF1, GJC1, LMNB2, STIL, NAV1, BRD8, CLN6, CENPI, PSMG2, KCTD1, NUP153, CCDC77, CDC27, BRIP1, PARPBP, TMPO, KDELR2, SMC1A, PKDCC, PLK1, CWF19L1, PTTG1, PTHLH, SAMD1, INTS2, PDCD7, RANBP17, SNRPD3, TUBB4B, IL4R, BRD7, MCM2, PA2G4, DCTN3, PRPF19, DDIAS, RSPRY1, AURKB, H2AC6, NUP98, KIF23, H3C4, PHGDH, SF3A2, TRIM24, RAD17, ZNF773, TLCD5, ADCY3, LARP7, SNUPN, SERPINI1, MPC2, DVL2, DYM, PCNA, DSN1, SNX21, SCRN1, CXXC5, NUP85, SIRAL2, IGHMBP2, DCP2, VDAC3, FANCB, BIRC5, PCLAF, FIRRM, TMED8, LASP1NB, CENPO, PDZD11, SDK1, CAMK1D, MBD4, RASSF1, DLGAP3, RHEB, HPS4, ABCF1, TDP1, LIN52, UBL4A, GON7, NQO1, HMGA1, PHF7, MRPS16, GBA3, AUNIP, MYBL1, KIF14, GPAA1, CDADC1, KLF3, KIF4A, CDC7, TIPE1, UBALD2, RMI1, PCBP3, CBL, ESCO2, ARL4D, ARPC1A, ARHGAP11B, XRCC2, ZNF775, TPST2, GRB7, ECE1, CALM2, GMNN, EED, ANKRD33B, CYB5R5, RAD9A, GRAMD1C, SNX5, SHMT1, SMAD9, ZNF782, PCGF6, YJU2B, SPDL1, PTPDC1, H3C2, IGFBP6, TIMELESS, CTU2, TMEM97, EFCAB11, TAF5, NPLOC4, BCL7A, QRICH1, GET1, ZNF107, POLR3F, DEPDC1B, NUP37, SKI, TFDP1, TACC3, CCDC88A, RNF19B, MCM5, RUFY2, RAD51AP1, CPAP, TNFRSF1A, BRDT, RNFT2, SPC25, CCNF, CPSF1, TRMT2A, EFTUD2, KMT2B, TXNDC12, COL22A1, SLF2, PRR11, HCN2, CDC25A, TIMM9, NBPF9, TMEM38B, C1orf35, PKN3, DHCR24, CCDC18, MAP7D2, NTPCR, ETNK2, TEDC1, DPY19L4, SH3PXD2A, C18orf54, STX2, GTF3C4, CENPP, PSIP1, CDC42EP4, THAP9, CCP110, KCTD9, UBE2F, CENPU, GPHA2, CDC42EP1, GGH, KIF15, VMA21, RNF31, NUP35, ABHD11, E2F7, RRM1, TIMM29, DHRSX, TOP3A, FANCM, RUVBL2, BEND6, EEIG2, MTOR, ALYREF, DHPS, EXOSC10, RIF1, TYMS, FANCG, KLHDC4, CEP19, SORBS3, SYNE2, RMI2, DTNB, POU6F1, MLLT6, HUS1, IPO11, ZNF569, KNSTRN, CEP78, SGF29, DDX41, SSX2IP, CDK5RAP2, CENPM, H3C8, TSEN54, DVL1, SMC4, RSBN1, CEP70, MED25, FNIP2, LRRC45, A4GALT, PYY, SPA17, TIMM10B, PRSS23, ABCC2, KIAA1143, EEF1B2, NEMP1, CLEC4D, ZNF724, PAXX, RTN4RL1, YY1, ASAP2, RFC4, MDC1, APLF, MELK, H2AZ2, GLRX5, ZNF486, PSMG1, COX17, DEK, SNX24, SNRPB, ZRANB3, TUBGCP3, AP3M2, IRX4, PKP4, OSER1, COPS3, UBE2C, DENND4B, ZNF576, DNAJC8, GINS3, NSMCE4A, HHEX, POLD3, EXOSC3, ZNF100, DGCR6L, GMPPB, ELP6, IFT122, BRCA1, HLA-DPA1, EXOSC9, TOP2A, SUZ12, CEP57, DTL, NET1, WDR62, ACP1, VEZF1, SMYD2, CEP152, TBX1, ABR, RDM1, POLR3K, H2AX, PRC1, PTPRT, CCHCR1, ZNF318, SNW1, MND1, ZNF106, NEK2, SLC4A1AP, AHCTF1, LSM5, LRR1, RHEBL1, SF3B2, BCKDK, SOD2, NUDT6, PCBD2, OGFR, HSPBAP1, CSNK2A2, HSD17B11, LIMS1, XRCC3, LCORL, NUDC, CCT5, DCAF7, ISY1, RGS3, COQ3, GFER, SEPTIN10, ZNF574, NAALAD2, CHEK1, USP13, CACNA2D2, ANLN, UNK, MAST2, PPP2R3B, HAUS2, ARHGDIG, FARSB, MTO1, TJP2, KIF11, ADAMTS19, POFUT1, DIPK1A, SGO2, CEP43, HENMT1, KIF18A, SLC5A6, MTHFD2, BCL2L12, KMT5A, TUBA1B, ZNF362, UBTF, TMEM106C, ANP32B, MMS22L, FAM76A, TTF2, BARD1, SKA2, ATF7IP, SMPD4, LPIN2, TAF6, DAZAP1, ZNF423, GATAD2A, UBA2, THAP11, CILK1, TRAIP, C2orf69, CENPK, ATRIP, RAD54L, MOV10, PNKP, WDHD1, ARHGAP11A, MZT2B, CIP2A, CEP85, COX8A, SPECC1L, CDC25B, KBTBD2, EMP2, LRRC63, DPPA3, TUBB8, DPEP3, ZNF566, RNPS1, GNL1, FOXK1, ARSB, CARHSP1, SLC25A5, SLC25A28, FOXA3, ANXA5, HNRNPAB, ARHGAP35, ODF2, ZWINT, SLF1, UBTD2, SH3GL3, TEAD4, POP5, ANKRD12, MKI67, BTRC, CDKN1B, JAG2, PRKAR2B, TMEM18, TMEM116, NCAPD3, HNRNPUL2, DHTKD1, SCD, NENF, PREX1, RMDN2, NFE2L3, USP1, CENPE, KLF11, PTPN23, ZNF551, ZNF695, EME1, HTR1F, RELL1, NDC1, CTCF, SNRPD1, RAD18, MTRFR, PCIF1, ALK, CDK11A, KIF22, NUSAP1, CKAP2L, PPM1E, SLCO3A1, ARL6IP1, PDS5A, JUND, GTSF1, TRAF2, NDE1, LIG1, SLC41A1, RNF26, MLH1, BEND7, PNRC2, LAS1L, CEP350, SFR1, CEP112, E2F1, ZEB1, CEP44, TGIF1, ILRUN, NOA1, NRXN2, CWC25, EMD, CENPL, C4orf46, UNG, MMP24, RFWD3, TMSB15A, POLR1G, PILRB, TTC33, MSH5, RHNO1, ST3GAL3, MAD2L1, TOE1, ADD2, OXA1L, ZMYND19, TACC1, AHCY, AAAS, PTP4A2, TCOF1, TFIP11, TGFB1, BANF1, LMBR1L, DMRT1, COIL, HAUS4, CBX2, ANAPC15, RANGAP1, DLGAP5, REEP4, DNAJB1, XPO5, AHI1, HIC2, MTCH2, PIAS4, FBL, UBR7, FBXL5, DBF4, EMP3, TBCCD1, CHAF1A, PCNT, POLR2J, CORO1A, POLR2D, TPX2, TENT4A, H4C3, ITPR2, CDC20, H1-1, RTN3, XYLB, SKA3, NUDT21, GRK6, SPC24, UPF3B, RPA2, GCLM, SUV39H2, CDK1, RBM15, NUF2, NUP58, MPHOSPH9, TESK2, SH3BGR, CNTRL, ZNF492, CENPN, CEP128, RCOR1, ZFP82, PHACTR4, MCM8, PIMREG, GMPS, NCAPH2, THOP1, DEPDC1, COQ7, CCDC150, TAF15, PLK4, GOLGA8A, ELOVL5, DHX33, CCDC117, AVEN, HAUS5, TUBB6, RBL1, SPAG5, POLE2, MTBP, TTLL4, XNDC1N, EXOSC2, CEP295, IER5, C5orf34, TRIM61, ORC3, DDAH2, TROAP, CCDC144A, SHMT2, ZNF93, IFT74, C11orf65, ST7, SETD1A, SENP8, MED7, TTK, RBM42, GOT1, GIGYF1, UBN1, PARD3, ARHGEF39, DAXX, H2BC11, BRAT1, NUP54, RAD23A, AURKA, IQSEC1, BRI3BP, AGO2, DPYSL5, CEP97, SENP5, FRMD6, COMMD4, DDX39A, FANCE, DCLRE1C, MCM6, ARHGAP19, LMNB1, XRCC4, SAC3D1, TEDC2, DBF4B, CKAP5, RNASEH1, LRRFIP2, PARP2, GPANK1, BORA, MCMBP, NUCKS1, SRGAP2, RFC1, RAB8A, SEMA6B, EIF4EBP1, PPP2R5D, POPDC3, ESS2, MRPL11, TUBE1, GPKOW, EXOSC8, TOPBP1, FDPS, DDX20, MRPL37, CENPH, NUP188, FANCA, RPS3, SYNGR1, CDK11B, SACK1D, MCUR1, POC5, WDR77, BOLA3, CENPC, ZSWIM6, CHPT1, HJURP, GK, PRSS41, HMGB1, ASPM, NVL, INSIG1, PRIMPOL, TMEM245, NSD2, IKBIP, PRIM1, TWSG1, CMC2, SLC37A4, RNASEH2C, DUSP16, GINS1, ACSL4, ELOVL3, CA8, ZWILCH, IFT22, EIF3L, ALX4, H1-10, CDCA3, MCM3, MUTYH, ACAT2, JPT1, SNRNP25, RACGAP1, WDR54, WDR53, CD83, POLA1, ATAD5, MSH6, CPT1A, MIS18BP1, TDRD10, DDX10, TMEM54, RTTN, DIAPH3, MRM3, CARD8, ARL17A, TUBGCP5, TBC1D31, NUP205, CDC45, CCDC34, NUP155, HMGB3, ZNF652, FKBPL, NOLC1, GEMIN6, TRIR, ZNF684, CENPV, GPN3, ABHD3, RHOC, CEP89, FBF1, PELP1, NOCT, IQGAP3, CYB5B, KNL1, ARF6, PTPN2, TTBK2, NUP42, MZT1, KNTC1, NOS3, PSMC3IP, LDLRAP1, GPSM2, FZR1, PCM1, PRPSAP1, ZCCHC8, APEX2, CCNA2, KIFC1, TMEM170A, SYTL4, INCENP, SPRING1, FOXM1, ZMYM1, EXO1, KLF6, H1-3, POLE, HMGB2, BOLA1, SMC3, RTKN2, G2E3, IQCE, RFLNB, C12orf43, GLIPR2, CDT1, TICRR, WDR76, WEE1, CENPS, NGEF, ZNF496, CHEK2, BLM, THOC6, FUZ, GINS4, RRM2, CTNNAL1, SNAPC3, RAD51, RIC8B, ZNF37A, HMMR, ZAN, AFG2A, CDC6, ZCCHC4, DHFR, LDAF1, NLE1, TRAF3, CLCN5, KIF20B, LIN9, TMEM237, ATAD3B, NFYB, RBM23, SRPK2, WDR5, ATRNL1, FGFR1, SKP2, PABIR2, TAF4, FIGNL1, KLF4, PGM2, RBM17, HSDL2, SLC7A3, CNIH2, NOC4L, ID4, AKAP12, ZC3H6, MRPL51, AK4, FILIP1, UBE2S, CASP8AP2, TUBD1, FAF1, RAD21, MAP7D3, IGSF5, EZH2, CIT, PNPT1, RAMP2, GINS2, DCAF1, NOL4L, KPNA2, HSD17B8, TAF1B, ISCA2, RPGRIP1L, BACE2, BUB1, POLD2, NCAPD2, ANAPC1, PIWIL2, POLQ, PIF1, IFT56, CDCA7, CDK4, NELFB, IPO9, UPP1, HAT1, PBX3, CEP76, TIMM10, CSE1L, PSME3IP1, DPYSL2, BTG3, SHCBP1, LIMD1, MTFR2, TIPIN, ATAD2, OIP5, GGCT, LBR, GAS6, NIF3L1, WNT2B, MRE11, ECT2, KRI1, CIC, EMG1, MXD3, TEX30, ABCB8, VRK1, TTI1, CD9, H2AC17, NEGR1, RAB29, DPF1, TMX1, ASXL1, FAM229B, GLI2, GEN1, SCLT1, H1-4, DTYMK, SLC1A3, LMF2, POLD1, HACD3, CEP120, SCMH1, HMCES, RFC5, POLR1E, UQCC3, CTPS1, PSMC3, ZNF701, POC1A, PIM3, CENPF, HROB, KPNB1, UACA, RPL39L, SP2, PITHD1, CKS2, ANP32E, HAUS6, IFT172, LDLR, ZNF239, VCPKMT, VKORC1, CEP192, RFX2, CBX3, MASTL, ZNF519, THAP7, RANBP1, SERPING1, RPA3, TUBA1C, CHTF18, PHF19, LURAP1, MVB12B, POU2F1, SMC2, SACS, KIF20A, ALDH16A1, RFC3, RAD51B, CKS1B, SASH1, NUDT2, DNMT1, CENPQ, ZNF689, TRAF7, METTL4, NCOA1, SRRT, POLA2, JADE1, HADH, EHD4, DNA2, CDR2, MGME1, LYRM7, TOMM40, POP7, LIX1L, TNFRSF21, TMEM107, SCN8A, ORC6, NRM, B9D1, CDCA2, MT-ND6, EP400, ZNF331, GMEB1, SHLD1, SELENOK, ANAPC7, BRCA2, MSANTD7, TMEM138, EIF4EBP2, RANBP3, PRIM2, ZNF714, HMGN2, TECR, ATL2, PKNOX1, ATF5, PBK, PGP, PHLDA2, PSRC1, DYNC2I2, GPATCH1, TALDO1, SPIDR, EXOSC1, FSTL1, GTSE1, EEF2, SNAP29, BUB1B, TNRC6C, PASK, NUP62, ZDHHC20, ABHD10, CEP55, NIN, ACOT7, WRAP73, POLH, ANKRD40, RCC1, FHDC1, DZIP3, CDCA4, TTC31, SASS6, ZNF732, DSCC1, UBE2T, CNTLN, IDH2, SLBP, U2AF1L4, DHX8, TONSL, MERTK, GABPB1, TIMM8A, CDCA8, RRAD, INTS15, PMF1, CBFB, NDC80, NCAPG, MEPCE, NUP107, FEN1, SMIM13, FHL3, TBP, CENPA, ETFDH, CDC25C, YPEL3, DONSON, SNX27, FBXO5, ALPL

Column: 11658_2026_986_MOESM6_ESM.xlsx-A_DEG_UP-Gene_symbol
Genes (20): TRIM5, CFAP95, SLC6A5, DIXDC1, TRMT10C, NDUFB5, ACVR2A, ARMC10, NOP16, METRNL, PLPP4, TMEM161A, SLC40A1, RPS13, RPP30, RPL27, SFT2D2, ASB13, CLTCL1, ABHD10

Column: 11658_2026_986_MOESM6_ESM.xlsx-C_DEG_DOWN-Gene_symbol
Genes (67): OS9, PTGIS, LAMB1, RNASE1, HMGA2, USH1C, CRHBP, KLHL17, EIF2D, VCAN, LEF1, PALM3, TSPEAR, SREK1, CDHR3, DDX54, LINGO1, PHGDH, PAK1IP1, TAF4, HMCN1, PLPPR3, KRT5, TCF25, L1CAM, FUT1, NME9, SLC25A22, GRIP2, GABRP, KRT19, ACE2, SEPTIN8, S1PR2, STK32B, ACTA1, KAZN, SMPD3, RHOBTB3, SLC4A7, MEIS1, ARHGEF35, MUC4, RETNLB, SPACA6, PALM2AKAP2, MICALL1, GJA1, MAP3K3, TRPS1, CD40LG, PNKD, PDE4B, RND3, BRD9, NXF1, SLC38A5, GLUL, ARG2, WNT6, PCBP4, SLC9A7, F7, TLCD2, PCDH15, HIRIP3, ATF3

Column: 11658_2026_986_MOESM6_ESM.xlsx-E_UP_DND1-_vs_d5-Gene_symbol
Genes (1158): GABBR2, CCNJL, DAB2, LOC105375816, PRKAG2, BSN, LRRFIP1, DNAH9, DAPK3, WASHC1, AIP, SCARA5, TAF15, ATP2A1, EPHX1, ATP8B1, FBXW10B, TET3, TMCO4, OTOF, ENTPD8, SDC4, ATP7B, LRCH3, NRGN, DLG3, ZNF133, RGPD2, CFAP57, MGAM, MAS1, MTUS1, GOLGA6A, PHLDA1, NT5DC3, CCDC14, TUBB4A, ITPR1, STK11IP, BPHL, KRABD2, GON4L, CDK16, CAMK2A, TAF4, BMPR1B, PLB1, ITGB4, KHDC3L, PPARG, PIWIL2, ATG7, MDC1, RNF213, MIMS2, MGAT5, XRCC1, PPFIBP2, GRM4, RGPD1, TNFSF11, DGAT2L6, CENPT, BRD1, DLGAP3, ASPNAT, WASF1, BFSP1, FRY, DNAH8, STK39, TMEM248, POSTN, USP17L20, CENPB, KCTD13, TNRC6A, GJB2, EDDM13, MIB2, FBXO10, TSPAN7, TPO, PPP1R9B, RAPGEF6, MYO5C, POLA1, EIF2B1, CDC37, ZNF138, LRP12, ATF7, SIPA1L1, RNF150, CCL26, BAZ2B, ATF3, GIP, PABPC1L, RNASE1, SRF, RIN2, SVIL, ACTR3B, PTPRB, SPATA31E1, ANO7, WNT6, RSPO3, SMARCA2, FBXO31, DDX43, SLCO1A2, UBAP2, NTN1, SIRPB1, STYXL2, PCDHGA5, ZBTB7C, NKTR, CAVIN2, GUCY1A2, ZNF705D, VSIG2, ERMN, SEC31B, FUCA1, HAUS5, MCTP1, PNLDC1, TRIM66, PHF20L1, EEF1D, ARHGAP44, SYT2, CDK11A, PLEKHA5, WNT5A, RAB17, GRIN3A, SMAP1, ISG20, SMC5, RTEL1, ABLIM1, CCDC12, CORO7, SNX31, SPATA31A3, PLCB4, BAZ2A, ENTPD4, SAXO6, NEFH, TMEM45B, GABPB2, GNAZ, GPC1, TRIB2, SLC9A8, LAMA2, CNTNAP3C, FGG, AQP6, RETNLB, PDE3A, CUL9, TIMP4, ACOXL, ADAM8, NPIPB3, RANBP10, AMBRA1, IL1RAPL1, MUC5B, PCBP4, DUT, TSC22D2, TGFB3, MYOM1, ACADSB, ANKRD36B, ARHGEF35, CCDC62, ZNF607, ADGRF5, TAFA5, MATCAP1, ARHGAP28, KANK2, LRP3, R3HCC1, NRG2, TTC28, ATP2B3, L3MBTL4, ARHGAP18, CCDC144A, SLC25A22, TLR7, TENM1, PPP2R5B, DPYSL5, NF2, IKZF2, KIF16B, SERPINA5, ELMOD3, MAPK12, HUNK, ADH4, GPX1, AGER, KAT6B, NDUFA10, ANKRD36C, RAB11FIP5, NOXA1, SPDYE6, NFASC, STEAP4, ZNF707, DNAH1, PAK1IP1, ATP6V1B1, C6orf89, KRTAP10-12, USH1C, SPRN, MCU, KMO, CNTNAP3B, PCGF5, SIGLECL1, TTN, COL6A6, SNX22, REV3L, TDRD12, GPATCH2, ABCA12, LYG2, GPS2, USP17L22, OR2A42, FAXC, LRRC28, GGACT, SLX9, PROK2, GOLGA8B, CNTNAP2, MED12, NSRP1, POLE3, TRAPPC9, ITIH6, ASXL3, PTGES2, MAGEB17, RUNX2, ECM2, NCOA6, USP17L26, C4orf50, LBP, DOT1L, ITGA2, B3GAT2, TFDP3, ZC3H4, GOLGA8O, CCDC136, ZNF385D, AKR7A3, TAF5L, RXRA, ACOT11, CASP10, LHFPL4, RYR1, CSMD1, APOBR, ERICH4, AUTS2, PPDPF, KIAA0319, ANK3, FKBP1A, NPIPB4, PAK3, ZC3H18, TCF25, BIRC7, GOLGA8A, DIS3L, GRIP2, IL12B, HENMT1, RCE1, S100A11, SORL1, ELP4, CYP2D6, TBC1D2, SNX29, S100A10, IQCF3, MAPK11, CCDC158, CNKSR1, PPP1R1B, CERS4, LGALS8, RUFY2, SPDYE2B, DUSP8, ANKRD6, NHLRC3, WDR27, LRTOMT, CACNA2D3, DOCK8, RAI1, TSC22D4, USP17L10, ETV5, ZNF429, COBLL1, CLDN20, CLEC4A, PCDHGA3, MAP1A, ZNF705B, ETV1, GPATCH4, CCDC92, STAC3, FAM162B, TDRD1, SCGB2B2, LTBP2, DNASE1, SREK1, GABRR1, KANK1, LMO7, MYO1C, ANKRD36, ANKRD26, GARIN1B, USP17L5, NEK5, NLK, LAMA3, DNAJA2, TP53INP2, ABCA13, PLCE1, GOLGA6B, MUC17, SCNN1A, CRYBG1, TENT5A, AMER3, TTC21B, NR5A2, TANC1, RHBDD1, MORC4, FCRL5, GRIA4, SPDEF, PLCB1, ZHX3, FXYD3, PCDHGA12, AGAP6, GDPD2, POPDC3, AXDND1, LTA, IGFN1, SH3TC1, ALX4, ARMH1, CES3, FAM114A2, PEPD, ARPIN, ADAMTS17, PCDH7, ZNF606, KCNA1, ADGRV1, NRDE2, TCOF1, WDR4, TACR1, STXBP5L, USP17L11, SATB2, KCNN4, PLSCR4, PPARD, ZFP2, DAPP1, COL13A1, PRAG1, PRRT1B, NINJ1, FZD10, ZNF841, MLLT6, SRCAP, ACSM6, UBN1, SMTN, TSPYL6, DIS3L2, SPEF2, GOLGA6C, NPLOC4, YJEFN3, FGFR1, S100Z, MUC16, ANKRD11, TAOK2, PPP1R9A, SCN11A, OR1L8, PTPRM, EME1, CUX2, PTPRK, ZAN, SLC26A7, ST6GALNAC1, NEIL1, IRS4, USP17L18, LRRC31, ZNF84, TRAIP, TSPEAR, SPINK5, CEP170B, CEP290, AGMO, ENTREP1, CNKSR2, KRTAP10-3, ZC3H13, YLPM1, TP53I11, DMRT1, ACIN1, DDX56, NIBAN1, RAG2, CD2AP, MCC, NUP210, UTRN, KRT5, MT1E, IFT172, SLC7A11, ACOX2, SYN2, CFAP99, ZNF397, SERPIND1, DLG1, CCDC50, OGFRL1, MAP7D2, LRTM2, RBM25, ATP6V0A4, ANKRD20A1, PARD3B, ZNF10, DIP2C, KIZ, PYROXD2, TM4SF18, PCP4, R3HDM1, SLC9A7, SRPRA, NPIPB11, LFNG, MGAT4A, GRPR, ANKRD18A, SRGAP1, SSH2, CHRDL1, PODXL2, FMO5, JCAD, IFRD1, CCDC15, SPATA31C1, TTC39C, DNAH10, BRDT, ANKH, AHNAK2, ALS2, IQCH, ELK3, CFAP91, PAX8, FAM9C, HIRIP3, BIN2, SPICE1, BFSP2, LRIG1, WNK2, RERE, C6orf47, CD40LG, CSK, SRSF4, GMPR2, CLVS1, NR3C1, BAZ1B, C2CD5, ARHGAP11B, NBPF1, ARHGEF1, PLEKHG4B, GLRA3, FPGS, D2HGDH, SKAP1, ZNF799, C3orf70, ARHGEF5, MYOCD, MGAM2, AQP5, PLET1, CC2D2B, SORCS3, TMC7, ING2, USP17L24, KCNT2, RAB11FIP4, PTGES, TRIM65, MCOLN2, STK33, IRAK2, PRKN, HCAR3, CCDC171, USP17L25, STARD10, MVB12B, ZBTB8B, GPRIN2, ALPG, OR1K1, GLRA2, PTPN3, PPP1R14C, RGL3, DMRT2, MIDEAS, ZNF274, CFAP52, ZNF483, KHDRBS3, VASH2, PPM1G, DTWD2, ZNF512B, MRTFA, NEB, MSANTD2, SPACA6, USP17L17, MAP2, ZNF37A, LARGE2, PNN, TCF3, SRSF11, DLGAP2, CEP112, GGT1, HEATR5B, EMC10, SETBP1, SFMBT1, PIEZO2, DTX1, A2ML1, RGS22, FOXA2, OLFM2, SCAMP5, COL9A1, DIP2A, RGS7, RASGRP2, EFHB, MYEF2, DGAT2, PCSK5, RRP12, PATE4, USP17L21, CNTROB, ZNF518A, RNF183, SPATA31A7, METAP1D, MAP4K4, NTM, CHGA, SPATA31C2, LIG4, PIGP, RTN4RL2, UBE2Q1, TACC2, TPPP, PLEKHH1, REV1, DNMBP, GPR160, MACROH2A2, SPDYE2, TCIM, F7, TTYH3, NPHP4, ZNF195, EPHA4, SYNC, PDE11A, NSL1, ARTN, FSTL4, GJB3, NBEA, NTNG1, SLC4A7, RBM26, SERPINF1, CRIP1, SLC38A4, TACC3, MT2A, SIPA1L3, GPR4, PLEKHG3, GPR21, NPY, OS9, STK32B, TULP4, RFX2, KIF27, ERC1, PHF21A, TAF3, PCDHGA7, NRCAM, PCDHGA4, DLGAP1, AKAP6, JRK, RPRML, MYH6, CGNL1, ELMO1, RHOT2, OMG, MROH6, FTSJ3, USF2, SH2D3A, KSR2, LIPE, MAP1B, ATP6V1C2, PSKH2, PCDHGA9, TFCP2L1, FMN2, HFM1, TRRAP, SMPDL3A, TRPV1, ZNF713, FMN1, CNTNAP3, PATE3, ATP8A2, GNAO1, MMP25, FRS3, DMD, OR1L4, PHC1, MYO5A, SHKBP1, AP4B1, USP17L30, SEPTIN4, DPYD, TMEM35B, ARHGEF2, CTNNA2, POTEF, BDP1, ICA1L, ZMAT4, CALCOCO2, TTC39A, PKD1L1, KIF21A, ST8SIA2, ZDHHC11, STK11, CACNB4, DPY19L3, CBR4, CST3, FXYD5, TOR3A, PKP2, ALPK3, CEACAM6, GPR68, BRCA2, CTAGE8, UPF3A, VMP1, TBC1D8, HAPLN3, SLC24A4, BRSK2, REDIC1, MYO1A, BRD4, CAPN3, BMP2, LUC7L3, IFTAP, AGAP9, RNF111, ANKRD18B, GRHL1, S100A12, NUMA1, ZNF557, MAGEA8, OR7E24, SPSB4, SMPD3, SLC12A7, MYT1, PPP1R3D, CCL2, PHLDB2, FHOD1, CTAGE4, VPS13A, SLC38A11, PPARGC1A, ZNF853, PHGDH, GOLGA8N, AMER2, FOXP1, ACOT12, SPRED2, VWA8, ANO8, ZNF705G, DOK3, FBXO32, RPS19BP1, EIF4E3, MTUS2, PLEC, PILRA, LRRC37A2, TCL1B, ENTPD1, DGLUCY, DDX49, PER2, SMAD3, AGAP5, MTIF3, TERB2, RASL10B, DENND2C, PLCD4, BRD9, ABTB3, MEGF11, LRTM3, PIWIL1, MYRF, SYCP2, ACTA1, APOC1, TNFSF10, MAMDC4, SERPINB6, FCHSD2, PCDH15, AUP1, SUPT5H, POU5F2, ZNG1F, NUTM2D, DHX16, ESAM, LOXHD1, FNIP2, DYNC2I1, CDYL2, ZNF704, NPNT, PCDHGB1, CHRNB4, CCNP, EGR1, CCSER1, G6PC1, LSAMP, EGF, KLHL29, ZNF117, TAPT1, LUC7L, CWF19L2, PRR36, FAM133A, CDH5, PRRC2C, KCNK10, GVQW3, TRIM38, GPHN, DNM3, SACK1A, RTL5, B9D1, MYO3B, PCDHA6, ABCA4, RUSC2, DGKK, ZC3H12C, USP17L19, UPP2, ACACB, PLEKHG7, ATOSA, ATP9A, PPP1R16B, NR4A1, LOC105375817, PCNT, OR2B2, STMN4, NRN1, GOLGA6L10, INO80C, NME9, EXOC6, ZNF382, PRPF38B, QRICH2, ATG2B, GOLM1, ACE, EPB41L4A, SPATA31A6, XDH, SORCS2, ZBTB7A, SPATA31A1, TAC3, URGCP, ARFGEF3, NPIPB13, TPM2, DEFB1, MECP2, TLR8, MTERF2, SMARCA4, MCF2L, LRRC37A, LPAR3, CEP128, CPO, TBC1D26, SPIDR, SRRM2, RAB3IL1, ATP11C, KIF13B, TTC7B, SYTL4, SPATA7, B3GALT5, MUC6, PPP3R2, DNAJC1, LRRC75A, ZNHIT6, MACC1, MYH13, MPV17L, PSPC1, RNF19A, SGCD, CHST15, USP17L12, PHYH, COBL, RSPH3, CAMK2B, PYGO1, SLC4A11, CLSPN, FMNL1, RP1, IFT54, SIAE, FGD3, RET, NTRK3, CHD6, DENND6B, SH3KBP1, CFAP53, SYK, ASAP1, BICDL1, PCNX2, RSKR, ENOSF1, SAMD3, MRC1, NHERF1, TCF7L2, ABCG4, SLC25A35, FAM184A, SGSM3, LEFTY1, NRXN2, ZEB1, QPCT, ENAH, CDC42BPA, MAD1L1, KIAA0753, LGI4, MSLN, RNF25, DPH7, RCC2, MYH15, DCDC1, CXCL16, EPS8, CHD2, TENT5C, MLLT1, FGFRL1, S100A1, UBXN1, ANTXR2, NRG3, LMX1B, INCENP, PCDH20, HAUS3, ABLIM2, FILIP1L, GJB6, SYT16, UPF2, SPDYE17, NALCN, TBC1D24, PRKCE, MXD3, GLIS2, ZFP42, SHC3, KREMEN2, TDRD7, CRLF2, RP1L1, GABRD, GJC2, GPSM3, MICAL3, FIG4, RAB36, TENM2, PPFIA2, NFATC1, ZNF502, PCDHA5, PCDHA13, GRAMD2A, ABCG2, NLGN3, CADPS, PGGHG, SLC51A, LATS1, NAALADL2, CDCA7L, CTCFL, ATP2A3, KCNB2, BICDL2, IQGAP2, ADCY6, RABGAP1L, NR1H2, PIWIL4, CBLN3, CBFA2T3, IQCF2, CDHR1, CCDC191, SOX11, TMEM63A, NUDT16, TCERG1L, GADD45GIP1, PCLO, MAP3K12, POTEI, MRPL16, SGSM1, OC90, GRINA, U2AF1L4, SMG6, SPOCK2, SSUH2, DPPA3, STRIP2, MAP6, CCDC141, PPP1R13B, GPCPD1, MYRFL, CPLANE1, ERVW-1, CEP68, PLEKHD1, NPIPB5, EVC2, PTPRN2, PHF14, GAS2L1, GMPPA, LPO, APH1B, RAB11FIP3, KLHL38, CEP164, DENND11, UVSSA, IRX4, FHIP2B, SLC26A8, AWAT1, PRPF6, GPR141, ZNF782, CLEC9A, SCYL3, PLXNA1, USP17L29, MICALL1, KCNH6, USP17L28, BACE2, BNC1, CLEC18B, MUC12, TRIM41, NFRKB, POTEJ, C19orf44, ISLR2, UBXN4, ZNF334, USP17L15, PDAP1, EVI2B, RASGRP4, MEGF6, ODC1, AMPD1, TASP1, ABTB1, DMTN, GALNT13, RAB3IP, DUSP14, USP35, USP17L27, CBLIF, TYW1, G6PC3, MGRN1, STARD13, PTPN5, TNS1, SIRPA, CST1, S100A8, CRLF1, GRIPAP1, SLC23A2, CSF2RB, PNISR, DPF1, DDX46, SLC38A10, CACNB3, FAM168A, ITSN2, CNTNAP5, EGR3, H1-1, CCDC13, TEPSIN, SMYD3, THADA, UPF3B, SLAIN2

Column: 11658_2026_986_MOESM6_ESM.xlsx-F_DOWN_DND1-_vs_d5-Gene_symbol
Genes (888): GMPPB, SLIT2, COL6A3, MYO1E, MBTPS2, RNF19B, EPHB6, RPS17, CFL2, DHX32, ZNF419, FOXJ2, TLCD3A, FUT1, NUDCD1, PSMA6, PTCH1, TPD52, HIVEP2, PPP2R1B, RASD1, ASB7, STARD7, DCN, POPDC1, SFRP2, HDX, TRMT10C, THBS2, NNT, OLFML3, NECAP1, SLC25A24, RAB9A, ICMT, H2AZ1, TIMM23B, RPS13, IFITM3, ATG14, RGL1, MERTK, HEPH, COL1A1, RCAN3, PCOLCE2, ANXA5, PLAAT3, CAP1, ZNF350, TPST2, ATP2B4, TIMCC, MYD88, FAM162A, PKIG, PDE3B, UNC13C, TMEM64, PEMT, MOSPD2, MLLT11, PSMD8, JMJD6, CCT7, MAF, PGM2, CISD1, HPF1, TESK2, SLC7A2, CA2, H2AC6, CDK7, SLC16A13, CAMK2D, RSPO2, ZWINT, TMEM161A, SELENOP, SEMA6D, LTBP4, SOX17, NCR3LG1, PODXL, H3C12, DSE, ARHGAP32, RAB5A, NETO1, DZIP1, NOX4, ALDH9A1, POU2F3, ACO1, OR10A4, ADAMTS16, TSPAN3, PFKFB4, CDH2, FBN2, PLAT, GNA13, CACNA2D2, PLA2G2A, AHCY, PSMA2, ATG3, WNT2, IGF2BP2, COL11A1, SRSF2, TMEM98, PDCD10, DCPH1, ISL1, PCDH11X, RPRD1A, SQLE, H2AX, UGT8, SEMA5A, SLC18A2, RBMS1, B3GNT2, BLVRB, LDHA, CDK6, ADO, PRKG1, PRDX6, MAN2A1, HSD17B7, GLIPR2, STC1, GPAM, MXRA8, CBX5, HEY2, MRPS25, IER5L, SUN1, SCRN1, PRNP, EDEM2, SIDT2, CA8, DNAJC30, MIPOL1, NOTCH3, STC2, RLF, ACTC1, TMEM108, TMEM59, SERPING1, PTCH2, MTRF1L, GATD1, TIMM23, GRM8, SLC6A6, CCND2, EFCAB6, FST, RFC1, CEPT1, RARG, S1PR1, DHRS3, PLPP4, NOTCH2NLB, TMEM192, CAPN2, PRKCD, NOP16, SLC15A4, PLPP2, ZNF141, TNFAIP8, IGSF1, TMEM254, KLHL26, COA7, RAB31, ITGA1, ME1, HEBP1, RBPMS2, APLNR, NDUFB2, GSR, BTG2, PRPH, CDH1, SLC11A2, HSD17B12, PCMT1, LRRC38, RPL35A, SCARB2, FKBP9, IRX6, LUZP2, ZNF732, MYLK4, FAM171A1, TGFB1I1, HMGCR, UBL5, FHIP1A, LPAR1, SOCS3, DCLK1, CBLC, IVNS1ABP, ROBO1, GJA1, CXCR4, RIPK4, TMCO6, SLC9B2, SEC11A, DVL1, MEX3C, SLCO2A1, MCEE, ITGAV, FAM111A, GNAL, FNDC4, MS4A6A, PRTG, ESCO2, ADAM10, SLC44A2, PPP1R11, TSPAN18, ZSCAN10, JAGN1, NEDD1, ISOC1, STT3A, FUCA2, TEK, MISFA, BPGM, ALOX5, SIAH3, PDK1, COMMD5, C1orf198, DSC3, VSTM2A, POLR3K, NFIL3, SH3BP4, SLC37A3, TP53RK, EHD2, EXOC7, PLIN2, FAT3, CDCA8, C1orf115, WLS, FGF19, C14orf39, SAP18, FREM1, TMEM60, RPF1, TTC9, ARMCX2, COL2A1, UGDH, DDX31, DCTD, SLC17A7, MAT2A, KCNG3, RAB29, FRRS1, DIXDC1, ZNF468, PEX11B, COX6B1, HAND1, VCAN, HTRA1, DEK, PGAP4, NTS, PHB1, GABRP, CSMD3, NDN, GCNT1, CTSL, HEG1, CDKN2AIP, SLC49A3, SFT2D2, DPP6, TBX3, ZNF772, PLAC8, ADAMTS9, ZNF766, NDNF, ARHGEF3, SYT6, TRIM17, MSMO1, GM2A, GRIK5, SLC38A1, HMGN5, RNF182, SLC3A2, CFAP418, TRIM2, EFNB2, ARFGEF2, ATP5MC3, SOX5, VBP1, NCBP2AS2, ACADL, FRMD6, E2F8, AKAP12, FOXO3, SERPINB1, IFI30, ACTN1, RDH11, BAHCC1, TM7SF3, SLC6A15, H4C6, LDB2, VDAC1, OXTR, SLC39A8, JAKMIP2, GPRC5A, ZNF165, RAB3B, TNFRSF10A, SMOX, ZNF506, H2AC12, PRKAA2, PNMA2, MFAP4, OTUB2, RUVBL1, PAQR8, HASPIN, H4C8, CHL1, GDF6, DPYSL3, SNX21, ZNF146, CLIC1, AK4, FBXO7, HEY1, NES, MRPL13, ITGB6, FADD, PER3, ALG9, NUCB1, RGS4, APPBP2, CACHD1, AGO2, PRKAB2, PLAAT5, GNS, HTR7, CLPX, RABGEF1, NSUN7, ZFYVE27, IGF1R, AQP3, MYC, CNDP2, UBE2G1, ID3, TSHZ3, IRF2BP2, SAR1A, NIPA1, IFT52, NECTIN2, ANOS1, ARHGAP35, B2M, SKI, FBXO30, UMPS, B3GNT7, RRAGB, GNRH1, PLTP, SLC35F3, SGK1, PLAG1, ENO1, TPI1, MSC, NUP205, SLC9A6, PPIA, IRS1, GNG4, SLFN12, ADAMTS8, MFHAS1, TMEM9B, TSLIG3A, NCOA4, GULP1, LGR4, MTA3, CNN1, CCDC74A, KCTD9, ACKR3, GPRASP3, ARLN, GPRIN3, LAMA4, GNAI2, USP32, LDAH, RAB12, MAP3K8, CRYBG3, KHDRBS1, SNAI1, PEG10, PDGFRA, FREM2, KDR, NEXMIF, TMT1A, NPFFR2, TOMM20, LIN28B, MTMR8, TC2N, PTP4A1, PTGFRN, ATP6AP2, TM9SF2, ARID5B, C6orf132, APH1A, HLA-E, REXO2, EMB, CRYZ, TMEM203, UTP11, H2BC17, ECE1, METRNL, CD55, MXI1, GRHL2, BACH2, PSAT1, ACAT2, TMBIM6, TMLHE, GABRQ, MED21, MME, TRPC5, SERPINB4, ADK, PDPN, PYDC1, FBXL5, NECTIN3, PLCL2, PYM1, DCTN5, MPP7, SLC7A5, LPXN, GLRX5, RHOA, PRKD1, UNC5D, EXOSC7, PRKAR2B, ESYT3, NUAK1, TRIM5, GPC6, LBH, IL13RA1, TEAD1, ID2, PLS3, PCDH11Y, TNFRSF10D, ASS1, FAAP20, MIS18A, STS, CDCP1, RABL3, SLC25A20, ID1, RNASEH1, SEPTIN6, ELOVL4, RHOU, BBS2, B3GALT6, CCT4, CCN1, IFITM1, AR, DNAJC18, TBC1D4, HMOX2, MAF1, RDH13, MYOF, TXNDC16, MXRA5, COX5A, MRPL3, MID2, GATA2, FZD5, SLC35B3, NEURL4, FERMT2, GLO1, EPHX3, ASAP3, SMAD7, PMVK, BEX3, PCDH19, MN1, MAP3K9, COG8, TRPC6, OSMR, AJAP1, ALCAM, PSTPIP2, SLC6A8, BCL11B, ELOVL6, RPS27A, ADAMTS15, GREM2, ZDBF2, BOC, PA2G4, HSBP1, HMCN1, SNAP23, NCAPD3, BUB1, SCYL1, LIX1, MTMR14, SMS, H3C2, DNAJB1, GATA3, ECT2, PDHB, BAP1, H4C3, RPL22L1, ATP2B1, CSTB, BNIP3L, RNF113A, IGFBP3, FGF13, PNPLA3, CNTNAP1, GLG1, EDNRB, IST1, KDM3A, EMP3, SOX7, ZNF765, SLC40A1, SHISA3, SIMC1, KBTBD3, ST3GAL2, ZNF486, NR1D1, LITAF, EIF3K, TFAP4, NANOS1, TBX20, ST3GAL1, SLIT3, SLC25A12, ATRNL1, ELF1, SELENOF, NEDD9, RHOBTB3, HAT1, UQCRC1, GOLPH3L, SINHCAF, JKAMP, EFEMP2, BCL6B, FN1, RPP30, SEC22B, NIPAL1, DCBLD2, CD81, DDX39A, PCYOX1, COQ10B, RCN2, ABCA1, PHF23, SLC7A8, GRIN2A, ERN1, ACAP3, SNAPC3, C21orf91, RELN, LAPTM4B, NDRG1, SPIN4, AIDA, CDK8, TMEM260, TMX2, CYB561D1, RSPRY1, SLC2A1, HS6ST1, LCMT1, ELOVL1, BFAR, PACC1, TUBB2A, SLC2A3, FAM131B, HS6ST2, CCBE1, CRHBP, CD46, HMGCS1, SCG3, MAP2K7, APOE, PAMR1, CIART, CCNB1IP1, LUM, TBC1D14, TXN, MCM6, H2AC25, FAM171B, LAPTM4A, ADAMTS1, SV2A, CBY1, TM2D2, LZTS1, DCC, YIPF5, COL9A2, F11R, ACTR1B, MSX2, H4C5, TOLLIP, HPGD, PLPP3, COXFA4, OAZ1, AMMECR1, FBP1, KBTBD6, PGK1, IQSEC1, CNR1, EEIG2, TTI1, KLF16, KICS2, HMGA2, RANBP1, KIF5C, IRAK3, CFAP20DC, FDPS, MRPL10, HERC5, SCD, PARP14, ZNF808, HOXA13, IGFBP7, HEXIM1, GAP43, TFAP2A, SSC4D, SEMA7A, CASP3, NGRN, ZFAND1, PGBD4, DPH2, COL18A1, ARHGAP1, BAMBI, ATP6AP1, KCTD3, CD109, CLTCL1, H3C11, TMEM170B, ETNK2, ARMC10, RAPH1, ZNF614, PRDX1, POLR2F, P3H4, TRAM1, NDUFAF1, FARSA, RASA2, ARMCX3, LANCL3, ANO9, TXNL1, SLC16A2, GET3, TXNDC12, POLI, HERC6, SLC12A6, MDFIC, ACVR2A, ITGB3, PSMG4, PPP1CC, GUCY1A1, IDH1, KLF3, EMC7, OAT, PRDX3, ZBTB33, EDIL3, RASSF4, GALNT2, C1orf174, SLC8A1, SERPINE2, MMP2, EBF2, BNC2, ADAMTS2, CDIP1, UCK2, UCP2, ST6GALNAC3, PSMD9, GTF3C4, H2BC4, ADAMTS19, RNASEL, PON2, CFAP95, PRDM14, ASB13, TMEM43, SLC25A5, CHST2, TMEM255A, ENPP1, EIF4A3, CPXM2, SH3PXD2B, AP5B1, LGMN, NOMO1, LHX1, SYTL5, CCDC74B, LPCAT3, IPO7, SLC36A4, SLFN13, PRR16, INSR, RRAGC, HK2, H2BC9, DLAT, MRPL9, TF, WDR3, ATOX1, NHSL2, MRC2, PRSS12, HRAS, SNX5, PKDCC, FRAT2, PLA2R1, MTMR12, SEL1L, BEND4, PIGU, SDC1, MRI1, SAMD11, ZSWIM6, CLDN6, SCN4A, SCAMP1, MARCKS, PCP4L1, FAT1, PSMB4, TYRO3, B4GALT1, LRCH2, SPRY4, SOD1, RASAL2, F3, MTMR11, GNB4, APPL1, GFY, CRY1, CA13, NRXN1, ZNF425, SH3BGRL, ITGA7, CCT2, EPAS1, DRAM2, ATP10D, MRPL44, XNDC1N, AXIN1, BBS1, KIF5B, ENTREP3, YBX3, POLR2C, C11orf24, RIT1, CIPC, FRAT1, DAAM1, GBA3
